Paper: PMC12800364
Source: Rummagene, which extracts columns of genes from supplementary tables. Genes are given as human symbols even where the study used another organism, and not in the table's order.

Column: mmc2.xlsx-Sheet1-Table_S2_DEGs_in_the_comparisons_of_sh-CD8A_vs_NC
Genes (354): SMURF2 SYCP1 AKAP19 SLC25A47 PAK6 INSC PLAU LYPD1 CHAD SNCB TP53INP2 HSPB9 LY6E SLC7A11 SPON2 HEPACAM GLIS1 MT4 TSPAN1 STK32C C1S DDX4 SLITRK6 SLC7A5 LVRN MAF TDRD9 TRPM2 ADGRG6 RASD1 PDE1B UGT8 GJB2 KCNQ5 CCDC152 LRRC3B GDPD5 C1QTNF8 FAM13C GPR37 NCKAP5 PRODH SVEP1 S100A12 DAAM2 WNT5A MDH1B SH3GL2 TAFA2 ORM1 GRM4 TLR5 TMOD2 ADAMTSL2 SLA TNFRSF8 NELL2 CYP4V2 SARM1 SOX9 KCNAB1 KCTD12 MFAP2 TNFSF13B GRIA1 GAL3ST1 TMPRSS15 GALNT14 CHN2 METTL21A LIN28A PALM CARMIL2 MANEAL SGIP1 PKIG GPR61 PDZRN4 MUSK BLVRA HNRNPA1 SHC3 ISM1 CDH6 ADRA1D RELT TMEM268 CYTL1 HEYL RGS2 ADCY3 OSTN SLC9A3 ZDHHC22 GUCA2B ASPHD1 RNASE6 RNF157 ZNF804A F13A1 HNMT VSTM2A TRIM36 KITLG INPP4B AOAH ANK1 FAM131A KCNQ1 PLCXD1 RASL11A DRAM1 ITGBL1 C1QTNF6 HKDC1 VEGFD MPZL3 SFRP2 SMOC2 CHL1 AQP1 SLC1A6 ADAM19 SERGEF H1-0 HTRA3 ABCG4 FAM20C XDH SCARB1 TRIM42 MEGF6 CRISPLD2 DCX CD24 ACTC1 KCNC4 OPTC DPYSL4 RASL10B GABRA2 SUSD4 LGR5 SLC12A5 TMPRSS7 INPP5D CLDN1 RARRES1 ST3GAL1 SPTSSB ADM ARHGAP15 CAMKK1 GJB6 ABI3BP ERBB3 SMOX APOBEC2 PAX3 WNT9A PRKAA2 MYL4 PENK GCNT1 SCN4B DLGAP1 CCDC83 CDADC1 TMEM51 MYOZ1 DIPK1C CREG2 ARID5B GLUL IGFBP2 CFAP221 FGR SLC6A7 LHCGR CALB1 COLEC11 NID1 MYLK4 WEE2 COL4A3 SSTR2 CACNA1B MYOM1 RLBP1 RNF150 DEPTOR WNT7A CCDC3 C8B NLGN4Y HIF1A ANGPT4 TMPRSS2 PRR16 CHAC1 TAF4B TLCD4 HOMER1 HAGH FRK MGLL IGF1 GABRG1 ARSH CAPN8 LIMD2 LRRTM1 SLC38A4 CYP17A1 ITGB2 JAM3 ZAR1L CYGB TNFRSF1B MMRN1 SLC6A4 FRMD5 HTR1A CCNA1 CA7 ZIC5 UTS2B AREG RUNX1 IGFBP5 DOC2B PLD5 ADGRB3 IFIT5 GUCY1A1 GNAZ SUSD3 HAS3 ASIC1 CNTN4 NRCAM ESRP2 CHRDL2 HAS2 WFIKKN2 CFD TMEM37 MGST2 GJD2 SALL4 KCNK17 AFF3 MTNR1A MT3 CILP2 NPY2R JCHAIN SEMA3F BMX CHRNA1 PDE1A IL15 NCF4 CLEC3A IGLL1 CNTN1 ITGB7 HMOX1 OSGIN1 AKAP6 BDKRB1 MFAP3L STAB2 CYSLTR2 NTNG2 DACT2 ISYNA1 AGBL1 TFCP2L1 PDGFRA LRFN3 CTTNBP2 SCN9A GFRA2 RUNDC3A OCA2 SERPINB5 KCNK2 PPP1R17 PCLO CACFD1 MLLT11 SELENBP1 DNAJC22 ARHGAP30 COL25A1 SVOP PHEX WFDC1 ICOSLG BMP7 SCRN1 TEC CYFIP2 LTBP1 HPGD KCNK4 GASK1A SYT7 TMEM200C REELD1 ANGPT2 MPEG1 HTR7 MYOD1 IL4 KIF26A LAMP5 C6orf132 COL9A1 CHRM2 ADAMTS8 S1PR3 CA10 NDRG4 ARMH4 PLAT CUX2 CD36 CFAP144 KNG1 PIGR NR5A2 EIF5B FKBP6 KIF6 KCNQ2 SYT10 MYO1H FAM107A ADAMTS15 CADM1 SDC1 ST8SIA2 NTM SATB1 MITF RETREG1 KCNH2 FAM149A REN HBA1 ENPP2 FGG

Column: mmc14.xlsx-Sheet1-Table_S14_miRNA-mRNA_pairs_predicted; mmc18.xlsx-Sheet1-Unnamed_3
Genes (411): FLRT2 ZNF488 SARM1 COL25A1 NCLN DLGAP1 ABLIM1 NEURL1 SLC10A2 CDADC1 HEXIM1 TP63 HIC2 MINDY4 CCDC134 SERPINB1 ITGB3 CAB39L TMEM200B OXR1 IGF2BP3 TM4SF1 LRRC57 PI4KB HIF1A SDK1 IFT54 RUBCNL SANBR ADAMTS1 TNFAIP6 AKT3 ST8SIA2 COBL PDE3B VCF1 IPPK STX19 KCNQ1 TTLL11 WDR48 BDKRB1 PPP1R3B KLHL36 ATF3 HMGA2 ATP9A KCNJ3 SMOX TMEM86A HELZ2 GRHL1 NRXN1 NUF2 CCDC174 CPED1 GRIN2B NKAIN4 C5orf24 HNRNPA1 HSPA8 SATB2 PTPRG CRCP CNKSR2 GPR21 PNPLA7 CD99 GABARAPL1 PLXNA2 GABRA2 HTR1D CHSY1 GAP43 USP4 PHC3 RUNX1 BRF1 MASTL RAB12 PPFIA1 TBC1D19 GPR17 CMKLR1 RGS2 HOOK1 SLC6A14 ANKRD6 NICOL1 MITF AGO3 PGAP6 PDE4B RAB4A QTMAN ADGRL2 MFSD6 COL14A1 HPDL SDC1 CSNK1E CMTM3 SLC39A11 ATP2A3 C22orf39 CHCHD2 KCTD10 COL9A1 LY6E SLC1A6 TBR1 TRIQK GGACT NEK1 M1AP SCEL SLC35B4 SLITRK6 ANGPT4 LEPROT TTC7A SCN5A TPM1 SCUBE2 FAM107A TENM3 GRIA1 GNE MIMS1 RAB7B ATRNL1 EXOC1 SNAP47 ITGBL1 WDR89 GNAO1 SLC38A12 MYOCD SFXN2 PTPA TM9SF4 ARHGEF10L SLC66A2 WASL DCAF12L2 TFAP2C PTRH2 DGKD PAK6 RAD17 BCL9L NUDT16L1 ST3GAL1 TMPRSS2 PAX7 ALG5 RAB9B FIGNL2 AREG DPYD AUH SH3GL2 CILP2 DENND1B RNF150 DYTN PRTFDC1 MID1IP1 KLC1 MICAL1 EIF2S2 RASSF3 LSM4 LYPD1 C11orf87 UTS2B GARNL3 SERGEF MATCAP2 TMEM200A RNF152 YARS1 LRRK2 SOCS4 SYNDIG1L NDST1 CHST6 COL3A1 CLBA1 COG5 CARD10 PLXNB3 B4GALT2 SLU7 RGCC TMEM177 LYSMD4 BOLA1 PLD5 NABP1 SLC7A7 ATP1A1 KDM5B GLB1 THNSL1 TIPARP LRRN1 TSPO2 LMO7 PECAM1 TGFBI LAMP5 GTF2E2 MYOD1 DPP9 TUBGCP3 PAX3 RAF1 DOK4 RASSF9 ROBO2 STAC HEXA ANKS1A CCDC3 JCAD BBS5 ABLIM2 CEP68 MEGF6 NHERF1 SERPINB5 DISP2 CSNK1D COL1A2 NAGPA SLC61A1 LARGE2 ZDHHC3 MRPS11 CERK OAZ2 WNT5A RBM11 ARID5B INPP5E COL11A1 ARHGAP29 FGFR3 AMN1 KIF13A ARHGDIB FAM3C SUGCT ZDHHC20 GADL1 INKA2 AMDHD2 SH3GLB2 NRBF2 ARID4B SCARB1 ARHGAP5 CNPPD1 SENP8 TP73 SMOC1 PRR16 DNAJB9 TGDS OGFOD2 MYBPC3 TSNARE1 CHIC1 AMOT HDAC1 AGK CHST1 USP28 PDP2 BRD7 THSD7B TXNRD1 EXOC5 MYO1C TOM1 CLDN23 TANC2 RAB1B B3GNT5 PDPK1 COQ8A APBA1 IGSF11 ARID3B TBCC TMPRSS15 METTL21A SF3B3 ERBIN PCBD1 CEP164 C1QTNF4 NGLY1 TTC17 SRI THAP8 INPP5A ELL2 LPGAT1 MAF MKNK2 GPRIN3 SAXO6 NUCB2 UHMK1 JAK1 NAPRT GSDME SKAP1 EIF4E3 RNFT2 WNT7A TMEM100 ANKRD44 ALG12 TRIP11 IPO5 C4orf54 SLA PUS1 PPP2R5D EPG5 RCAN2 S1PR3 MTMR7 KPNA6 NUP210 FNDC3B LOC102724197 LPAR6 HEATR6 PHACTR4 GABRG1 NPRL3 COMMD5 ENC1 PAPLN PATJ PDE1A SLC1A2 GABRA4 WNK2 FGG MECOM CDCA4 WDR1 ELAPOR2 AP3S1 FSHR ALKBH2 CEBPB CCDC83 GNAZ SLC25A29 PHACTR2 ARHGEF3 FBXO15 TOR4A SVIL TMEM209 ARHGAP45 ALDH1A3 EIF3J FERMT2 MKS1 FBXW2 MMP23B STAB2 ATP8B3 RPAP1 PCYT2 CALB1 IRF8 ZBTB5 MYL10 METTL13 DOK6 PGAP4 KIAA1671 EPB41L4A IPMK PAMR1 CCM2 TCF20 ANK3 DYNC2LI1 MLLT1 GGNBP2 FYN IGF1 LIMCH1 EPB41L5 ENPP2 ANTXR1 RFLNA COL8A2 CLDN9 ARSI GRIA2 RPL6

Column: mmc17.xlsx-Sheet2-Unnamed_3
Genes (259): LIMCH1 KLHL36 SLU7 PECAM1 PAK6 NRXN1 INPP5A TMPRSS15 PHACTR4 LOC102724197 KPNA6 DPYD RAB7B LYSMD4 PRR16 ST3GAL1 NICOL1 ATF3 RPL6 GABRG1 NUP210 CMKLR1 KIF13A PDE1A INKA2 HEATR6 ENC1 PLXNB3 KIAA1671 TP63 GPR21 GNE PATJ TMEM209 BDKRB1 NEK1 RGS2 WDR48 CCDC83 TGDS SH3GL2 COQ8A AP3S1 ATP2A3 SLC7A7 EIF2S2 TRIQK STX19 DPP9 TSNARE1 VCF1 IRF8 TBCC NUF2 ARHGAP45 AMN1 EXOC5 SF3B3 NUDT16L1 AMDHD2 ANGPT4 HIF1A SCEL ALG5 PAMR1 ABLIM1 DOK6 ANKRD6 ATP9A GABRA4 SLC61A1 PNPLA7 SERPINB1 DGKD CHSY1 MITF SMOC1 HTR1D NEURL1 CHIC1 SLC38A12 MID1IP1 QTMAN GGNBP2 APBA1 RFLNA FERMT2 BBS5 BCL9L GPRIN3 GAP43 GARNL3 RUBCNL CCDC3 PDE3B UTS2B FAM107A FBXW2 GRIN2B EPB41L4A CSNK1E C11orf87 RAB9B NAPRT AREG SCUBE2 IPMK WDR1 CEP68 C1QTNF4 SDC1 SLC35B4 TMEM200A ITGB3 TGFBI TNFAIP6 GSDME STAB2 GNAO1 SLC25A29 ELL2 ZNF488 TANC2 KCNQ1 INPP5E PAPLN HSPA8 MKNK2 CNPPD1 LAMP5 PTRH2 EIF4E3 LRRK2 NCLN SVIL MKS1 KCNJ3 SLC66A2 FIGNL2 ARID5B CHST1 USP28 TBR1 GLB1 CARD10 COL9A1 ANKRD44 GABRA2 RGCC ABLIM2 TM9SF4 LSM4 M1AP B3GNT5 COL14A1 CCDC174 ROBO2 RNF152 ELAPOR2 JAK1 CSNK1D PI4KB CALB1 RAD17 WNT5A SLITRK6 HELZ2 NDST1 KDM5B DYTN DCAF12L2 JCAD HPDL RASSF3 GADL1 RASSF9 EPG5 CHCHD2 IFT54 WNT7A ARHGAP5 TXNRD1 ENPP2 RAF1 OAZ2 ANKS1A PTPA CRCP FSHR SKAP1 TMEM86A COG5 TTLL11 PTPRG TTC7A MYO1C KCTD10 SH3GLB2 GRIA1 ATP8B3 TBC1D19 NRBF2 HDAC1 ST8SIA2 MFSD6 TMEM177 TRIP11 RBM11 ARID4B NKAIN4 MAF HOOK1 TSPO2 HIC2 S1PR3 SANBR NABP1 ARHGDIB GNAZ WASL MICAL1 CAB39L HEXA COBL BOLA1 PHACTR2 PAX7 MTMR7 ALKBH2 DNAJB9 PDP2 NPRL3 NGLY1 PHC3 CEP164 PGAP4 MYL10 SFXN2 MATCAP2 RAB12 ITGBL1 CCM2 NAGPA C4orf54 ATRNL1 ADGRL2 LYPD1 LY6E TIPARP SLA SRI PGAP6 PLD5 THNSL1 RAB4A ZDHHC3 WDR89 PCYT2 ANTXR1
